Paper: PMC8127095
Source: Rummagene, which extracts columns of genes from supplementary tables. Genes are given as human symbols even where the study used another organism, and not in the table's order.

Column: 21550417-10-03-2013.nxml--Gene
Caption: PGx pharmacist patient visits occur within the provider offices to review PGx lab results. (**Table 1**)  Relevant Patient PGx ResultsCYP2C19CYP2D6F5OPRM1COMT
Genes (5): COMT CYP2C19 CYP2D6 F5 OPRM1
